Paper: PMC10879292
Gene lists read by software from the paper's tables and supplementary files (Rummagene). Names were converted to human gene symbols, whatever the organism studied; row order is not kept.

Column: 399_2023_Article_974.nxml--Gen
Genes (6): KCNQ1, LMNA, MYBPC3, PKP2, SCN5A, TTN
